Paper: PMC6195872
Source: Rummagene, which extracts columns of genes from supplementary tables. Genes are given as human symbols even where the study used another organism, and not in the table's order.

Column: 40635_2018_Article_206.nxml--Inflammatory_marker_log
Caption: As depicted in Table **5**  Inflammatory markers between animals with or without VAPINF-ɣIL-1αIL-1βIL-1RAIL-2IL-4IL-6IL-8IL-10IL-12IL-18TNF-alphaTFAngiotensin-2ADMCRP
Genes (9): ADM, CRP, IL10, IL18, IL2, IL4, IL6, TF, TNF
